Paper: PMC9917005
Source: Rummagene, which extracts columns of genes from supplementary tables. Genes are given as human symbols even where the study used another organism, and not in the table's order.

Column: ijms-24-02469.nxml--Gene_Name_and_ID
Genes (7): ADAM10 B2M HP FNDC5 GAPDH TFAM MSTN
